Paper: PMC12860419
Source: Rummagene, which extracts columns of genes from supplementary tables. Genes are given as human symbols even where the study used another organism, and not in the table's order.

Column: MI-2026-6432686-s001.pdf-1-exposure; MI-2026-6432686-s001.pdf-2-exposure; MI-2026-6432686-s001.pdf-4-Proteins
Genes (5): CSF2, ING1, ITGAM, RALY, TLR1

Column: MI-2026-6432686-s001.pdf-6-symbol
Genes (19): ADRA1A, ADRA1B, ADRA1D, ADRA2A, ADRA2B, ADRA2C, FKBP1A, HRH1, IL2RA, IL2RB, IL4R, ITGAL, ITGB2, NR3C1, PPIA, PTGS1, PTGS2, SIGLEC8, VDR

Column: MI-2026-6432686-s001.pdf-7-ADRA1A
Genes (17): ADRA1A, ADRA1B, ADRA1D, ADRA2A, ADRA2B, ADRA2C, FKBP1A, HRH1, IL2RA, IL2RB, IL4R, ITGAL, ITGB2, NR3C1, PPIA, SIGLEC8, VDR
